Source: Rummagene, which extracts columns of genes from supplementary tables. Genes are given as human symbols even where the study used another organism, and not in the table's order.

Genes (31): ALS2, ANG, ATXN2, C9orf72, CCNF, CFAP410, CHCHD10, CHMP2B, CYLD, DCTN1, ELP3, FUS, HNRNPA1, HNRNPA2B1, KIF5A, MATR3, NEFH, NEK1, OPTN, PFN1, SETX, SOD1, SPG11, SQSTM1, TARDBP, TBK1, TIA1, TUBA4A, UBQLN2, VAPB, VCP
Column: jnd-10-jnd230148-s001.xlsx-variant_list-Basic_details_hg19; jnd-10-jnd230148-s001.xlsx-variant_list-GRCh38_p14_conversion; jnd-10-jnd230148-s004.xlsx-Supp_Table_S1-Supplementary_Table_S1_Genes_implicated_in_ALS_between_1993_and_March_2021; jnd-10-jnd230148-s004.xlsx-Supp_Table_S2-Supplementary_Table_S2_Breakdown_of_classifications_for_1087_ALS-implicated_variants_and_associated_minor_allele_frequency_summary_statistics; jnd-10-jnd230148-s004.xlsx-Supp_Table_S4-Supplementary_Table_S4_Summary_of_variant_frequencies_and_characteristics_for_ALS_genes
Caption: (as a reference tool, the reported genetic variants are provided here in a spreadsheet [**Supplementary Data file 1**)  Supplementary Data File 1  Click here for additional data file

Genes (24): ALS2, CCNF, CFAP410, CHCHD10, CHMP2B, CYLD, DCTN1, ELP3, FUS, HNRNPA1, KIF5A, MATR3, NEFH, NEK1, OPTN, SETX, SOD1, SQSTM1, TARDBP, TBK1, TUBA4A, UBQLN2, VAPB, VCP
Column: jnd-10-jnd230148-s004.xlsx-Supp_Table_S3-Unnamed_4
Caption: reported 853-genetic variant survey in McCann et al. (2020). The list of ALS genes (**Supplementary Table S1**)  Supplementary Data File 4: Tables  Click here for additional data file

Paper: PMC10657717
